Paper: PMC6138963
Source: Rummagene, which extracts columns of genes from supplementary tables. Genes are given as human symbols even where the study used another organism, and not in the table's order.

Column: cmar-10-3341.nxml--Sirtuins
Caption: 2018. In total, 14 articles published from 2013 to 2017 were identified after screening (**Table 5**)  Associations of high sirtuins expressions with overall survival in NSCLC in previous reportsSIRT1SIRT2SIRT3SIRT5SIRT6
Genes (5): SIRT2 SIRT5 SIRT3 SIRT1 SIRT6

Column: cmar-10-3341.nxml--SIRTs
Genes (8): SIRT5 SIRT2 OCA2 SIRT6 SIRT4 SIRT3 SIRT7 SIRT1
